Gene lists read by software from the paper's tables and supplementary files (Rummagene). Names were converted to human gene symbols, whatever the organism studied; row order is not kept.

Genes (22): CDH26, RNASE2, ALOX15, PLVAP, SERPINE1, LY6E, C1QC, PTHLH, GJA1, GPNMB, LAMB3, C1QB, CEACAM5, SLC9A3, UCP2, UPK1B, PTPRQ, APOC1, SACK1D, CD68, SERPINB2, POSTN
Column: fphar-13-845324.nxml--Top_upregulated_genes
Caption: 15 upregulated and downregulated genes between NP subjects versus normal controls are listed in **Table 1**  List of upregulated and downregulated genesSCGB2A2PIPBPIFB3BPIFB2GLYATL2LPOHPIBSPF5CLDN10MUC7AZGP1KCNN4CA2SLC5A1C6orf58CRISP3PRB3SEC14L3LOC102723344LINC01208MIR4500SPP1LOC100506682GRIK2ACSS3HSD17B7AR

Genes (24): IBSP, GRIK2, KCNN4, PRB3, GLYATL2, ACSS3, LPO, CLDN10, BPIFB3, CA2, MUC7, CRISP3, SLC5A1, C6orf58, F5, BPIFB2, AR, HSD17B7, SPP1, SEC14L3, HP, SCGB2A2, AZGP1, PIP
Column: fphar-13-845324.nxml--Top_downregulated_genes

Genes (14): ING2, FOXA1, JUN, ELK3, SATB1, NANOG, SMAD3, HIC1, KDM3A, GRIP1, ETV1, NKX2-3, NCOR1, ATF4
Column: DataSheet1.docx-2-Nasal_polyps_versus_Normal_controls
Caption: Click here for additional data file

Genes (15): MAFG, CABCOCO1, NFE2L3, HYDIN, HSD17B13, CFAP100, ETS1, NTS, NQO1, DYNLRB2, MYB, DYNLT4, BEST4, GRIP1, C10orf67
Column: DataSheet1.docx-3-Elderly_normal_controls_versus_Non-elderly_normal_controls
Caption: Click here for additional data file

Genes (9): GRIA2, SLCO1A2, KCNN4, COL1A2, ITPRID1, SLC7A5, ANO5, HYCC1, NQO1
Column: DataSheet1.docx-3-Elderly_normal_controls_versus_Non-elderly_normal_controls_7
Caption: Click here for additional data file

Paper: PMC9193225
